Paper: PMC10713091
Gene lists read by software from the paper's tables and supplementary files (Rummagene). Names were converted to human gene symbols, whatever the organism studied; row order is not kept.

Column: v1.xml-Table_1-Unnamed_0
Genes (14): MED13, ATP2B2, AP1G1, LMBRD2, SPTBN2, MAP4K4, EIF4A2, SPOP, MFN2, CELF2, NR4A2, RAB5C, PIP5K1C, MARK2
